Paper: PMC5068768
Source: Rummagene, which extracts columns of genes from supplementary tables. Genes are given as human symbols even where the study used another organism, and not in the table's order.

Column: tp2015177x10.xls-95_threshold_MG_500-Unnamed_21
Caption: Click here for additional data file
Genes (26): DPPA5, PRDM9, NCOR2, FAM20C, KIAA0040, KHNYN, CERS3, RNF39, DDX43, REC8, ANKRD30A, NADK, TRIM4, MGMT, GJA8, KLK9, SIPA1, RUNX3, MOV10L1, PIWIL1, CXCL5, EXOC3L2, ACKR3, LY6G5C, OPRD1, PTH1R

Column: tp2015177x10.xls-95_threshold_MG1000-Unnamed_21
Caption: Click here for additional data file
Genes (21): CERS3, NCOR2, KIAA0040, REC8, PTH1R, PIWIL1, ACKR3, EXOC3L2, DPPA5, CXCL5, SIPA1, ANKRD30A, DDX43, TRIM4, GJA8, MGMT, PRDM9, RNF39, LY6G5C, OPRD1, ABCA7

Column: tp2015177x10.xls-97_5_threshold_MG_500-Unnamed_21
Caption: Click here for additional data file
Genes (9): ANKRD30A, DPPA5, CXCL5, CERS3, DDX43, PRDM9, LY6G5C, SIPA1, RNF39

Column: tp2015177x10.xls-97_5_threshold_MG1000-Unnamed_21
Caption: Click here for additional data file
Genes (11): ABCA7, REC8, MGMT, RNF39, DDX43, LY6G5C, DPPA5, SIPA1, PRDM9, CERS3, ANKRD30A

Column: tp2015177x10.xls-95_thld_MG_500_with_neuroal-Unnamed_21; tp2015177x10.xls-95_thld_MG_1000_with_neuronal-Unnamed_21
Caption: Click here for additional data file
Genes (24): REC8, OPRD1, RUNX3, FAM20C, GJA8, NCOR2, CERS3, ANKRD30A, DDX43, LY6G5C, RNF39, MGMT, PTH1R, NADK, SIPA1, TRIM4, MOV10L1, KHNYN, DPPA5, PIWIL1, CXCL5, KIAA0040, KLK9, PRDM9

Column: tp2015177x10.xls-GW_significance_61107-Unnamed_14
Caption: Click here for additional data file
Genes (5): ZIC4, BLCAP, ZIC2, RNF39, IER3

Column: tp2015177x7.xls-MethData_Mvals_Bumps_Annotated-name
Caption: Click here for additional data file
Genes (1582): DOCK1, TCF7L1, ARHGEF26, ZNF25, NTNG1, HS6ST1, TSPYL5, SSTR1, HPSE2, LDB1, PLAT, CYP27C1, RPS24, C16orf95, CFAP53, PDE6B, CPNE1, TBC1D15, ARHGAP27, ADAM33, SIX3, RHCG, ITGB4, CTSZ, HTRA1, UQCRC2, THBS1, DCAKD, CCAR2, SRSF6, AK2, ESRP2, HERC3, LAMTOR2, WDR59, SLC38A9, PROM1, AP2A2, PDE7A, HLA-DPB1, SUCLA2, RFX4, HSPBP1, ALX3, SHANK1, KRT222, C1QTNF8, SMURF1, VAX1, PTH1R, NR2E1, ZNF264, MARK1, BMP7, RWDD2B, CERS3, NKX2-2, VRTN, ANKRD30A, PAM, SOX9, SUSD4, PRSS41, LYPLAL1, TM9SF2, USP10, MEIS2, GAK, ENTPD6, FFAR1, ZNF44, SYNGAP1, EOMES, DNAJB13, NUPR2, SHOX2, SLC25A32, MTCH2, PRR23A, CMTM2, APBA2, EPB41L4A, RPL10L, ENKD1, C3orf80, NFATC1, SIN3A, UCHL1, PM20D1, CRYBA2, CRACR2A, NEK10, ZBTB20, PCDHB13, SLCO4C1, TOPAZ1, BTF3, EN1, DDX18, DDR1, PSMD11, SYNE1, NKX3-2, ACYP2, S1PR4, MAN2A1, KCNA3, TRIM15, CYB5A, RAPGEFL1, MDC1, CREB3L3, SYT5, TAP2, SAMD11, ZFP42, ANKRD40CL, SEC31B, CAND2, NHP2, IP6K2, PSMB2, NAPEPLD, KIAA1614, FHL2, HLCS, DNAJB6, SOX8, H3C3, CR1L, CDKN1A, VCF1, LTBR, ATG4C, KCNN2, KLF6, TMEM91, TDRD6, COL9A3, RNF19A, SH3PXD2A, TMEM161B, EPHA6, TRHDE, RPS6KA4, MXRA8, DLGAP2, UBAP2L, AGAP1, TTLL10, ZBTB46, COL4A2, ANGPT1, MTA3, MDGA1, EP300, NCOA5, TCF7L2, SNX16, ZFP37, SGIP1, SPATC1L, SHANK2, ISOC2, CRISPLD2, SPAG1, TCF19, CATSPERQ, GTSF1, IRF6, MEGF11, FBXL7, RPP25, KRABD1, BCR, TBCD, CLEC3A, TRIM2, BMP8A, ZSCAN21, STK31, HES5, POM121L12, DGKA, SYT6, LAMB4, MYO1G, XKR6, RP1L1, PLEKHO1, KDM4E, PRR19, CD40, ERH, GRM2, ZNF563, TRAM1L1, IRF4, RLF, CDAN1, NGDN, SLC2A11, GPR45, POM121L2, MAPK10, ADCY9, KLF11, HLA-DMB, HMCES, FBXL8, BNIP5, ADAMTS19, NSMF, GALNT9, HLA-B, SLC33A2, IRX2, RCC2, ABCG5, LDHA, PNOC, TSPYL1, DARS1, PLEKHG3, GRK7, MGST2, MYO9B, HOPX, QKI, SULF1, WEE1, BCL6, HOXA3, ARHGAP44, AIRIM, DDX39B, LRRC14B, PCDHB6, CRYZL1, HSPA13, RER1, TMEM131L, APBB2, RASD2, CALHM3, TLN2, UPK2, SLC35E2B, SLC35F1, SNRPN, LRRC38, CTNNA2, CBR1, EPHB3, ANAPC15, TCP11L2, FXYD4, ANKRD30BL, ZFP36L2, IFT80, PABPC4L, ASB4, TCHH, LYPD4, LBX1, TP73, TNF, CRTAC1, FHOD1, ADPRHL1, POP5, SKOR1, PEX11B, DLK1, ABCG1, NR1D1, FBLN1, CEND1, HAO2, IFNGR2, SMOC2, FAM124B, PCDHB16, ITGA2, PSPH, DTX1, SLN, PBX1, PTPN14, AP1S3, CXCL5, VAX2, LEF1, ME3, BMP4, DLG4, LASP1, GPT, LRCOL1, COL21A1, DGKE, UVSSA, ANKDD1A, MKI67, ZBTB4, REEP1, PUS7L, ZNF184, ACKR1, CELF4, DUSP1, SIRT7, DDO, DDX10, TUBGCP5, DIS3L2, MCCC1, AKR1E2, CTAGE1, SUMF1, ANKRD30B, NR4A2, SEMA6A, ZNF585B, GFRA4, DDX17, CLEC3B, CENPV, ZYG11A, SLC6A15, FGR, SIM1, LRRC14, C11orf21, CALCOCO1, CCDC136, EGFL8, SYCP2L, TSC22D4, RAB3C, ATP13A5, FIZ1, SLC5A8, H3-3B, DYNLL1, RECQL, MICALL2, TRPM4, KIF1A, EBF1, RAET1L, SIGIRR, TRIM10, TFCP2, RFTN1, EPHB2, YWHAG, CEP63, LSM5, FBXO2, SLC39A11, ATF6, FRMD4A, ONECUT2, TMEM216, CRISP2, CFAP251, MACROD1, IRX1, ZNF713, WDR11, LRPAP1, ZNF579, ZNF625, MYOM2, CEBPE, HMGCL, CNOT8, CACNA1A, YIPF3, OR2V2, NUP188, TRIM27, EIF4ENIF1, CFAP46, GDF7, TUBA8, TGOLN2, MPDU1, TCF21, GAS7, BRCA1, RNF8, GATA6, BNC1, BOLA2, PRSS50, THAP1, MAPKAPK5, HM13, LGR6, KCNC2, LTBP4, RASGEF1C, NEURL3, WNT16, RINL, ANKRD52, EFNA3, CCDC71L, RABEP2, HDDC2, CCND2, UBE2J2, RNF39, WSB1, PHOX2B, PRELP, ZNF573, EVX2, KLC4, APOBEC1, TRIM31, SOX11, TTYH2, TCF7, PADI3, MAEA, ILDR2, UNC45A, KRT3, ARHGAP22, BCAS3, FXYD1, RASSF1, BRF1, IMPA2, TMEM128, TNFAIP2, KIAA0513, TEX2, SPEG, ERVV-2, COL9A2, CCDC169, TJP1, CPLANE2, CACNB4, TMEM52, CEP89, ERICH1, KLLN, AHDC1, MPL, NEUROG2, ANK2, VGLL2, WNT5A, KLK9, THNSL2, DHRS7C, FOXK1, ZXDC, MSH4, AURKC, ARHGAP5, NXN, CUX1, VPS51, LTA, ELAVL4, ADA2, RDH13, HOXA4, NANOS2, GSTM5, RFWD3, HAND2, MED31, MAPRE2, ZNF200, MYL9, GYPC, FGF11, PHAX, B3GNT5, PLPP2, JPH3, BUB3, OR2W1, PAQR6, PRAME, HLA-DRA, RHPN1, ZFR2, EXTL3, VARS1, ELF5, MUC6, C1orf141, SMC1B, GATAD2A, LDHAL6A, CPNE8, ZZEF1, SLC30A7, RFX5, RFX7, LRRC61, PAPPA, SPPL2B, EVL, TCTN3, AJAP1, BAIAP3, FAM110B, PSENEN, ETFDH, MICB, NOX5, LUZP1, THSD7A, CDK1, GABRA2, ZIC1, ZNF274, PHLDB3, GALR3, ZFAND2A, DUSP22, IDUA, IGDCC3, SCAND3, PRDM9, P3H2, EBF3, EN2, MPIG6B, CKB, IGFBP3, MAP3K11, PRRT1, SESN3, RNF5, PHLDA2, FOXC2, EFNA1, GMPPB, ZNF687, ZNF708, DDX21, SMG9, CYP2E1, SLC22A3, ADAD2, CNIH2, TRIM29, NEUROG3, GNA12, LGALS3, ALPI, POTEA, SOX17, RNLS, LPIN1, ANKRD2, ADAM19, ALKAL2, FAM110A, LMNA, TTC23, YOD1, CHLSN, HOXA2, CEP85L, CHAT, LY6D, APC, CAPZB, ADGRB1, ZNF727, IGF1R, AP3B1, MTLN, TAB1, SCRIB, TFAP2A, INTU, OBSCN, NEUROD2, OTX2, NRN1, ASIP, OPA3, SLC6A18, RUNX1, NHLH2, PCDHB11, DYNC2I1, MAFA, PXK, TMEM14B, DAXX, MAGOHB, RPLP1, KCNA4, YJEFN3, CIMIP1, AGO2, DLX5, ADAMTS9, PLPP4, ZFP57, PLAGL1, GCNT2, DMRTA2, MINDY4, KCNQ2, F13A1, CACNA1B, TNNI3, TCTN2, TBX18, HS3ST2, HMX2, ELFN1, FBXW8, RBFOX3, LRFN4, WBP2NL, ACADS, SDCCAG8, PCSK9, PARK7, NCOR2, ALDH3A1, NHSL1, PSMG3, LCORL, GPR19, SOX4, GNL1, NTM, DBX1, ASPG, MOV10L1, WNK4, MAN2C1, WDR97, GJB2, MBP, SCAF8, OXT, ILKAP, MPZL2, BHLHE23, YPEL4, TNS3, TDRD5, SCTR, CHORDC1, SECTM1, MIB2, CACNA2D4, FOXD2, CCK, KEAP1, SHF, SLC6A5, EFR3B, HLA-F, ADCY3, GPC1, RPSA2, FAM43A, HOXD13, RDH11, POU2AF2, NKX6-3, VWA7, EYA4, BRD2, TK1, RPL23, CCDC142, TEX29, AFAP1, SIPA1, MCF2L, IL6R, NRXN1, HOXA5, NMI, CYP46A1, VARS2, ITPR2, LY6G5C, TBX1, CYP2J2, MAFK, NPR3, DSE, ZNF350, TRAPPC9, PTPRU, SPATA2L, CNNM4, RPTOR, HORMAD2, EFHB, MRI1, DLEC1, KLHL14, ANKRD36B, MINPP1, CDC5L, ZNF134, CRPPA, ALKBH3, CENPF, TRIOBP, FOXL2NB, GCLC, DOK3, GET1, ENDOV, PXMP4, MAP1A, GJA8, ZSWIM2, ZFP36L1, GTPBP10, TMEM200B, PCDHB3, NUP205, ZNF500, LMO3, COX4I2, IER3, NRG2, RPP21, ADM, TMEM167B, CRIP3, CFAP69, NGEF, NR2F2, BORCS8-MEF2B, AP1G2, TMEM263, EXOC2, TIGD3, SOX1, METTL21C, SDK1, GPR135, FBXO47, C4BPA, PML, TRAF5, CD2BP2, ANXA7, ZIC4, MTSS2, IER2, UCN, ATP10A, IFITM1, FANCD2OS, PDPK1, PSORS1C1, GNAI2, SCART1, ZSCAN18, NRIP2, NFATC3, LIMD2, MRPS18B, SYMPK, TSSC4, NPR1, COL19A1, DCC, MEX3A, MGA, AGPAT1, HBM, GABRB1, FRS2, RPH3A, RPH3AL, TRAPPC12, FOXC1, SMC6, ATP5MC2, ZKSCAN4, PIWIL1, CCNG1, REXO2, ROBO4, RTP5, SLC20A2, RNF212, SUSD5, RAB19, THBS4, LUC7L3, PHOSPHO2, TMEM267, NRDE2, NR2F1, RIN1, PCDHB2, CHCHD3, ID2, SRSF10, MTCL3, ZNF486, OCA2, NEK11, CYREN, LRRC46, CAMK2N1, RAI1, PRR35, CLDN18, USP39, HMGB2, FAM174B, WDR3, TFDP1, CIAO2A, KIRREL1, ALG10, DBN1, DIP2C, WIPI2, KCNE3, MYRIP, OR2C3, GJA3, PHC2, PIEZO1, CCDC88C, ARMH1, CCDC8, CCL25, TRIM58, TNXB, RNF135, HDAC9, LDLR, IL1B, FXYD6, PRRX1, SOX21, KCNE1, CFDP1, HOXC8, TNFAIP3, PTHLH, PCGF3, CETP, ZNF23, DPPA5, GTF2H4, CACNA1C, DPEP1, SPSB4, HAAO, KDM6B, HDAC4, GTF2IRD1, PRSS3, FIGLA, NCOA3, ZMYND10, EHMT2, TAS2R3, SLC44A4, KIAA1143, GBE1, RIMBP2, RBM44, FXYD7, TRIM26, ACKR3, SLC6A19, SLC16A3, SHROOM3, DDX43, OPCML, BTN3A2, IHO1, PTPRN2, POGLUT1, ZNRF4, SLC60A1, TFAP2B, TNFRSF19, NAALAD2, SNX31, CSK, ZNF540, TRIM72, ZNF707, PTPRS, MMP16, WDR19, KNDC1, RPS2, HIF3A, PCDHGA1, MBD6, HORMAD1, PGD, ADGRA1, LHX1, HLA-DQB2, SORBS2, TMEM237, CASTOR1, ANXA4, BLZF1, TMEM139, SSU72, SCAMP3, NKX2-5, ZKSCAN1, DISP3, ZPBP, KRT8, SP8, FRZB, SLC5A7, PRDM13, PFN3, POLR1A, ZNF43, LSP1, RIPK3, FZD1, VPS52, LYSMD1, MAG, TAF4, ABCC9, STON1-GTF2A1L, KDM4B, COX6A2, SLCO5A1, PAMR1, MTNR1B, PIWIL3, SDHA, FGFRL1, DMPK, STUM, SLC9A3, MOB2, SLC25A44, GALNT3, MOG, USH1C, PARP8, IL17RD, CDC14A, ENPP5, N4BP2L1, CBLN1, PDE10A, FAM124A, TIPE1, CABLES1, SLC26A2, DHX58, KIAA0232, OSBPL3, LRIF1, STRN3, EFS, GFI1, TERT, BANP, NFATC2IP, PIWIL2, PRELID2, DNAAF8, MAD1L1, RPAP1, GPRC5B, RUBCNL, MAEL, LGI3, WHR1, CPT1A, KBTBD11, LONRF2, IL7, ARAP3, GINS3, PCDHGA8, TMX4, ATP5F1B, TOLLIP, SPSB2, PAOX, TNFRSF12A, C2, RASA1, RIMOC1, ZNF331, PITRM1, LZTS2, KIF6, CTR9, PRDM16, IRS2, EIF4G1, ARHGEF18, ZBTB45, CACNG8, CECR2, PENK, HAPLN2, CDKN2D, ABLIM1, REC8, SPINT2, CCDC185, MUC2, KIAA2013, TMEM242, ATF3, ZNF140, SP3, SLC6A3, NSD2, DENND2C, PACSIN1, PDCD2L, SHCBP1L, ATP6V0A2, CACNA2D3, BTC, AFG2B, RREB1, PLEKHM2, RING1, PLD6, SRD5A2, CYP11A1, SLC27A2, ABCG2, CIMAP2, PDGFA, GBX2, SIK1, RASA3, PROX1, YBEY, ITGB2, EIPR1, CUX2, S100P, RBP1, TPRA1, GFPT1, LTBP3, ANXA2R, TUBA3E, TMEM132C, FIBIN, FDX1, CCDC138, ISL2, USP28, GMPR2, CCDC85A, TOR4A, PRDM1, ITGA5, GRAMD1B, MEIS1, TEX35, ZFPM1, EIF2AK4, ZNF251, SLC17A3, DTYMK, CD2, HFE, KCNA7, RPL19, KRR1, BCAT1, ZMYND15, RALGDS, KRABD3, DKK3, PRSS27, CPNE7, ZNF57, GNAO1, INF2, ACADM, SPACA7, PCDH15, DLX1, CHST1, PRSS22, TRIM61, CUEDC1, RUNX3, GRB10, C10orf143, HLA-DOA, PTCHD3, PIP5K1C, KTN1, HOXC9, ALDH1A2, NTRK1, FAM193A, SLC38A4, ZNF311, PBX4, TRAPPC11, CDH6, PUM1, NSD1, IQSEC1, ZNF280B, ITGB3, ZNF681, GATA4, UHMK1, ASCL4, SLC8A1, LMNB2, SLC6A6, NRSN1, PPP1R16B, CSF3R, ADCY2, LAD1, CMTM3, ARHGEF10, NRBP2, NDUFA12, GGACT, EXOC3L2, ADAM30, GSTO1, PXDN, CAP2, SFRP5, CD8A, B3GALT4, CSGALNACT1, NDUFAF2, SYN3, FLT3LG, ZNF136, HLA-DMA, GAREM2, NABP2, ARHGAP40, INS-IGF2, COPS9, MNS1, FANCA, PFKP, ABCG4, RTN4R, GGN, CYP26C1, SIAH3, PRKCZ, SLC25A31, PRDM7, PSMD5, DNAJC8, SPC25, WSCD2, ALX1, CBFB, DENND1B, IRAK1BP1, TBX5, C6orf136, B4GALNT4, YEATS4, ACSF3, C19orf25, METTL17, SERTAD4, FANCF, SLC19A1, TENT5A, SLC22A16, ZNF678, MGMT, DLX2, WNT1, CTSF, DAPK3, GBP4, PRR15, ALOX12, TESC, FGF3, SLC22A23, APBB1IP, ACTRT2, FAM228A, IRAK4, ZNF485, PLEC, BIRC5, HTRA2, GCFC2, CAMKK2, FAAP20, UPP1, R3HDM1, ITSN1, SETD6, CPS1, CRY2, COLEC11, OR1F1, ECE2, ZNF559-ZNF177, SPTLC1, EML1, ESD, KLHDC9, TSSK1B, HSPA1B, CSRP1, NAGS, GJB3, CALHM2, LY6K, FSCN2, TCF20, FBRSL1, CLMP, CCM2, TBX3, MEF2C, AGAP2, SLC1A7, NUDT12, MYL3, PRR23C, CLDN10, USP49, ZNF257, RAD51C, PYGL, B9D1, YIF1B, ZFHX3, ARTN, NEURL1B, ADGRL4, POU6F2, MLC1, UBE2T, SPIDR, ARHGEF1, FAM20C, FUOM, ISLR2, SYBU, GNAS, JDP2, AMDHD1, PFAS, SWT1, RPS27A, HFM1, PKIB, KIF25, MCL1, PCDHA1, SHPK, USP4, CACNB2, TREM1, BDNF, MED18, PPP2R2A, TSKS, OGFOD3, LAMC2, ANO1, NSUN4, FLI1, HSPA14, GGT6, NPAP1, CALCR, SPO11, USP47, TGIF1, SMIM30, EPM2AIP1, MEAK7, MED6, FRA10AC1, ALDH1A3, DOK7, DCTN1, AP4E1, SLC29A3, RAB37, NDRG4, ISM1, CHST8, DHRS13, MTIF2, PROSER2, OPRD1, SUCLG2, BRDT, NCR2, ARRDC2, HRNR, ZNF763, ERICH3, STK32C, NADK, ZNF266, FAM53A, SLC13A4, LIG1, RPS14, INSC, KIAA0040, PSMD7, GALK1, RAB27B, KATNAL1, TAF3, WDR46, NAV2, HIC1, S1PR5, FSCN1, SPTSSB, SLC16A14, C1orf52, PREPL, KHNYN, ODAD4, WWTR1, MAP3K6, PDE7B, OTP, POMT1, YTHDC2, TRPS1, ALS2CL, HLA-E, TBXT, TMUB1, CEP120, BOLL, SEPSECS, ZNF280D, MUC4, ARHGEF25, TXNDC11, TRIM4, C22orf15, OTX1, GAMT, MRPL18, LOX, MCM7, OR2L13, INPP5A, HK3, UBP1, COL4A3, MYT1L, TRIM6-TRIM34, GABBR1, FAM120B, SPIRE2, ALK, USP1, MAJIN, NBPF8, ELL2, GPR132, LRRC27, GDF2, ELANE, PKDREJ, USP40, DNAJC1, COL23A1, TMEM33, SRPRB, SEMA6C, EDNRA, PDPN, OSGIN1, KIF26B, MYL6B, MACF1, PTK2B, COMMD3-BMI1, SLC25A24, PDIA6, NBEA, MTSS1, RFXAP, GPR25, STEAP2, MUC21, KCNJ9, BLCAP, ZNF776, SLC34A2, AXDND1, DDAH2, RBP7, TAPBP, CTBS, CALHM1, RPP40, PPIL2, NKX1-2, BTNL2, ZNF71, LRP1, CAMKMT, SCAMP2, CIDEA, FGFR1OP2, DYSF, OSR1, CLDN23, ZNF562, RET, COMP, TBX15, CARMIL2, HOXC4, ABL2, ACSS1, NKX2-3, ENTPD4, IRX4, ENTPD3, COL2A1, TENM4, FDFT1, NCAM1, ZNF830, MAP4K3, AIRE, PPP1R36, RALGPS1, NCALD, SLC39A4, ZNF641, CCDC116, GDF15, UTP11, BAHCC1, MAP3K20, ZNF98, PDE1B, CPN1, MAPKBP1, IFI27L1, EXOC8, SLC39A7, AVEN, NRSN2, HOXC6, NEMP2, ALDH7A1, WNT3, ACRBP, SSTR3, GRIP2, CDC7, CLSTN3, RYBP, IRX3, RPUSD2, ZNF292, HDLBP, SPOCK3, ARPP19, SMAGP, KDM3A, CORIN, PCLAF, NUP210L, TUBB, USP6, CREB5, SFT2D3, NCK2, CHRNE, MEI1, BRSK2, SERTM1, ZBTB22, VIPR2, AGRN, ZNF235, REEP3, RTN1, GRM1, PRKAR1B, OBSL1, EGFLAM, PHF11, USP29, MDM2, YY1, OR4F29, ECHDC3, SGCD, NKX6-2, TP53I3, PDLIM7, MSLN, IRF5, DPP10, SLFN12, DNAH8, RHBDF2, VAMP3, TGDS, CALB2, AMH, KRT33A, ABAT, SPIB, COBL, ATP11A, ICAM5, PURA, ZDHHC14, NPPA, SPINT1, TNFRSF18, BTNL9, SLC9D1, HRH2, ERCC4, HS2ST1, FAM222A, NEMF, CACYBP, CIB1, GNG7, CLEC11A, LAMB2, HELZ2, BAIAP2L1, BHMT2, PLCXD3, GDF10, GADD45GIP1, TIGD7, TARP, UBASH3A, GABRG3, TNS2, ZNF619, UCN3

Column: tp2015177a.nxml--Nearest_gene
Caption: PFC data sets. Five regions were significantly hyper-methylated in all three PFC data sets (**Table 2**)  The average difference in M-values in regions consistently differentially methylated in all three prefrontal cortex data setsPRDM9DPPA5DDX43LY6G5CPFKPREC8CERS3
Genes (7): PFKP, PRDM9, REC8, DPPA5, LY6G5C, DDX43, CERS3

Column: tp2015177x8.xls-SevenRegionsAnnotation-name
Caption: Click here for additional data file
Genes (8): DDX43, PFKP, PRDM9, CERS3, REC8, PIWIL1, DPPA5, LY6G5C
